Paper: PMC7308313
Source: Rummagene, which extracts columns of genes from supplementary tables. Genes are given as human symbols even where the study used another organism, and not in the table's order.

Column: 41467_2020_16966_MOESM5_ESM.xlsx-maxquant_select0_unique_coFC-Gene_symbol
Caption: HULC interacting proteins were analyzed with an LTQ-Orbitrap Fusion mass spectrometer. As a result, **1**  Supplementary Data 1
Genes (1491): AAMP, AAR2, AARS1, ABCF1, ABHD10, ABI1, ABRAXAS2, ACBD3, ACBD5, ACBD6, ACIN1, ACOT9, ACTC1, ACTG1, ACTN1, ACTN4, ACTR1A, ACTR1B, ADRM1, AFTPH, AHCY, AHCYL1, AIFM1, AIMP1, AIMP2, AK6, AKAP1, AKAP13, AKAP8L, AKT1S1, ALYREF, ANAPC10, ANAPC4, ANAPC5, ANAPC7, ANKRD17, ANKRD28, ANKRD49, ANKRD52, ANP32A, ANP32B, ANP32E, ANXA2, ANXA5, AP2B1, AP2M1, AP3B1, AP3D1, AP3M1, AP3S1, APEH, API5, APOBEC3C, APP, AQR, ARCN1, ARHGEF10, ARHGEF10L, ARHGEF2, ARHGEF7, ARID4B, ARIH1, ARIH2, ARK2N, ARL1, ARL14EP, ARMCX3, ASPH, ATAD3A, ATE1, ATF7IP, ATG3, ATIC, ATN1, ATP11A, ATP1A1, ATP2B1, ATP5F1A, ATP5F1B, ATP5F1C, ATP5PB, ATP5PD, ATP5PO, ATP6V1A, ATRX, ATXN10, ATXN2L, BABAM1, BABAM2, BAG2, BAG6, BCAR1, BCAR3, BCAS2, BCCIP, BCKDHB, BCLAF1, BIN1, BLOC1S3, BLOC1S4, BLOC1S5, BLTP3A, BOD1L1, BOP1, BRCC3, BRD2, BRD4, BRIX1, BSDC1, BSG, BTF3, BUB3, BUD23, BYSL, BZW1, C11orf58, C1QBP, C1orf52, C2CD5, C5orf15, C7orf25, C8orf33, CAD, CALCOCO1, CALR, CALU, CAND1, CANX, CAP1, CAPN2, CAPNS1, CAPRIN1, CAPZA1, CAPZA2, CAPZB, CARD14, CARS1, CAVIN1, CBX1, CBX3, CBX5, CCAR1, CCAR2, CCDC117, CCDC124, CCDC43, CCDC47, CCDC6, CCDC88A, CCDC97, CCNT1, CCT2, CCT3, CCT4, CCT5, CCT6A, CCT7, CCT8, CD2BP2, CDC16, CDC23, CDC27, CDC37, CDC37L1, CDC5L, CDC73, CDH2, CDK1, CDK11B, CDK2, CDK5, CDK5RAP3, CDK9, CDKN2AIP, CEP97, CERT1, CFAP20, CFDP1, CHCHD3, CHCHD4, CHD1, CHD4, CHERP, CHLSN, CHMP4A, CHMP4B, CIAO1, CIAO2A, CKAP4, CKAP5, CLASP1, CLIC1, CLIP1, CLNS1A, CLSPN, CLTA, CLTB, CLTC, CNN3, CNOT12, CNOT7, CNOT9, CNPY4, CNTNAP1, COA7, COPA, COPB1, COPB2, COPE, COPG1, COPG2, COPRS, COPS2, COPS3, COPS4, COPS5, COPS6, COPS7A, COPS7B, COPS8, COPZ2, CORO1B, CPNE3, CPSF2, CPSF3, CPSF6, CPT1A, CRTAP, CSDE1, CSNK2A1, CSNK2A2, CSNK2B, CSPG4, CT45A10, CTDP1, CTNNA1, CTNNBL1, CTPS1, CTR9, CTTN, CUL4A, CUL4B, CWC15, CWC22, CWC27, CWF19L1, CYB5B, CYC1, DAP3, DARS1, DAXX, DAZAP1, DBN1, DBNL, DBR1, DCAF1, DCAF16, DCAF7, DCAF8, DCD, DCK, DCTN1, DCTN2, DCTN3, DCTN4, DCTN5, DDB1, DDOST, DDRGK1, DDX1, DDX17, DDX21, DDX23, DDX24, DDX28, DDX39B, DDX3X, DDX42, DDX46, DDX47, DDX5, DDX50, DDX6, DDX60, DECR1, DEK, DHPS, DHRS2, DHX15, DHX16, DHX29, DHX30, DHX36, DHX57, DHX8, DHX9, DIAPH1, DIAPH3, DIMT1, DIS3L2, DLST, DNAAF10, DNAJA1, DNAJA2, DNAJA3, DNAJB11, DNAJB6, DNAJC11, DNAJC21, DNAJC9, DPM1, DRAP1, DRG1, DRG2, DSC1, DSG1, DSP, DTNBP1, DUS2, DUS3L, DYNC1LI1, EBNA1BP2, ECD, EDC4, EDEM3, EEF1A1, EEF1A2, EEF1B2, EEF1D, EEF1G, EEF2K, EFTUD2, EGFR, EIF1AD, EIF2A, EIF2AK2, EIF2B1, EIF2B2, EIF2B3, EIF2B4, EIF2B5, EIF2S1, EIF2S2, EIF2S3, EIF3A, EIF3B, EIF3C, EIF3D, EIF3E, EIF3F, EIF3G, EIF3H, EIF3I, EIF3J, EIF3K, EIF3L, EIF3M, EIF4A1, EIF4A3, EIF4B, EIF4E, EIF4E2, EIF4G1, EIF4G2, EIF4G3, EIF5, EIF5B, EIF6, ELAC2, ELAVL1, ELP1, ELP2, ELP3, ELP5, EMD, EMG1, EML4, EPB41, EPB41L2, EPPK1, EPRS1, EPS15, ERBIN, ERCC5, ERGIC1, ERI1, ERLEC1, ERLIN1, ERP44, ESF1, ESYT2, ETF1, ETFA, EXD2, EXOG, EXOSC1, EXOSC10, EXOSC2, EXOSC3, EXOSC4, EXOSC5, EXOSC6, EXOSC7, EXOSC8, EXOSC9, FAF1, FAF2, FAM120A, FANCD2, FARP1, FASN, FBXO2, FCHO2, FGF2, FHL2, FHL3, FIBP, FKBP10, FKBP15, FKBP4, FKBP5, FKBP8, FKBP9, FLII, FLNA, FLNB, FMNL2, FNBP1L, FNBP4, FNTA, FOLR1, FRG1, FTH1, FTL, FTO, FTSJ1, FTSJ3, FUBP3, FUS, FYCO1, G3BP1, G3BP2, GADD45GIP1, GANAB, GAPDH, GAPVD1, GAR1, GATAD2B, GCC2, GCFC2, GCN1, GEMIN5, GET3, GID8, GINS1, GINS2, GINS3, GINS4, GIT1, GLRX3, GLUD1, GMNN, GNAI2, GNAI3, GNB2, GNL1, GNL3, GOLGA2, GOLGA3, GOLIM4, GOPC, GORASP1, GPHN, GPN1, GPN3, GPS1, GPX8, GRB2, GRPEL1, GRSF1, GRWD1, GSPT1, GSTP1, GTF2A1, GTF2B, GTF2E1, GTF2E2, GTF2F1, GTF2F2, GTF2H1, GTF2I, GTF3C5, GTPBP1, GTPBP10, H1-10, H1-2, H1-5, H2AC14, H4C9, HACD3, HADHA, HADHB, HARS1, HARS2, HAT1, HAX1, HDAC1, HDAC2, HDAC3, HDAC6, HDGF, HDGFL2, HDLBP, HELZ2, HERC5, HEXIM1, HIRIP3, HLA-C, HLTF, HMG20B, HMGB1, HMGB2, HMGCS1, HMGN5, HMMR, HNRNPA0, HNRNPA1, HNRNPA2B1, HNRNPA3, HNRNPAB, HNRNPC, HNRNPD, HNRNPDL, HNRNPF, HNRNPH1, HNRNPH3, HNRNPK, HNRNPL, HNRNPLL, HNRNPM, HNRNPR, HNRNPU, HNRNPUL1, HNRNPUL2, HSD17B10, HSD17B12, HSP90AA1, HSP90AB1, HSP90B1, HSPA1A, HSPA4, HSPA4L, HSPA5, HSPA8, HSPA9, HSPB1, HSPD1, HSPH1, HTATSF1, HUS1, HUWE1, HYOU1, IARS1, IFI35, IFIH1, IFIT1, IFIT2, IFIT3, IFIT5, IFT27, IGF2BP1, IGF2BP2, IGF2BP3, IGF2R, IGSF3, IKBIP, IL18, ILF2, ILF3, IMMT, IMPDH2, INF2, INTS3, IPO4, IPO5, IPO7, IPO9, IQGAP1, IQGAP2, ISG15, ISY1, IVNS1ABP, IWS1, JMJD6, JUNB, JUP, KANK1, KANK2, KARS1, KCMF1, KCTD2, KCTD5, KDM1A, KHDRBS1, KIF13A, KIF13B, KIF21A, KIF2A, KIF3A, KIF5B, KIFBP, KPNA1, KPNA2, KPNA3, KPNA4, KPNA6, KPNB1, KRR1, KRT18, KTN1, L1CAM, LAMB3, LARP1, LARP4, LARP4B, LARP7, LARS1, LASP1, LDHA, LDHB, LEO1, LGALS3BP, LIG1, LIN7C, LMNA, LMNB1, LONP1, LPCAT1, LPIN3, LRPPRC, LRRC47, LRRC59, LRRFIP1, LSM12, LTV1, LUC7L, LUC7L2, LUC7L3, LY6K, LYZ, MADD, MAF1, MAGEA1, MAGEB2, MAGED2, MAGT1, MAIP1, MAP2K3, MAP4, MAP7, MAP7D1, MAPK14, MAPRE1, MAPRE2, MAT2B, MATR3, MBD2, MBD3, MCM2, MCM3, MCM4, MCM5, MCM6, MCM7, MCU, MEA1, METTL1, MFAP1, MGME1, MIA2, MIA3, MICU2, MIER1, MLH1, MOB4, MOV10, MRE11, MRM1, MRPL1, MRPL10, MRPL11, MRPL12, MRPL15, MRPL19, MRPL2, MRPL24, MRPL28, MRPL3, MRPL37, MRPL38, MRPL39, MRPL4, MRPL40, MRPL43, MRPL44, MRPL45, MRPL46, MRPL47, MRPL48, MRPL9, MRPS15, MRPS18B, MRPS2, MRPS22, MRPS23, MRPS26, MRPS27, MRPS30, MRPS31, MRPS34, MRPS35, MRPS5, MRPS7, MRPS9, MRS2, MRTO4, MSH2, MSH6, MSI2, MTA2, MTCH2, MTDH, MTPAP, MTREX, MTX2, MUC13, MYH14, MYH9, MYL6B, MYO18A, MYO1E, NAA10, NACA, NACC1, NAE1, NAF1, NAP1L1, NAP1L4, NAPA, NAPG, NARS1, NARS2, NASP, NAT10, NCAPG, NCAPH, NCBP1, NCOR2, NDUFA10, NDUFA9, NDUFB10, NDUFS1, NDUFS2, NDUFS3, NDUFV1, NDUFV2, NEK7, NEK9, NELFB, NELFCD, NELFE, NEMF, NFKB2, NFU1, NIBAN1, NIFK, NIPSNAP1, NIPSNAP2, NMI, NOB1, NOL3, NOP16, NOP58, NOPCHAP1, NPM1, NPM3, NRBP1, NRDC, NSFL1C, NSUN2, NSUN4, NSUN5, NT5C2, NTPCR, NUBP2, NUCB1, NUCB2, NUCKS1, NUCLEOLIN, NUDC, NUDCD1, NUDT21, NUDT5, NUFIP2, NUMA1, NUP107, NUP133, NUP37, NUP43, NUP98, NXN, OAS3, OASL, OGA, OGFOD1, OGFR, OLA1, OS9, OSBPL8, OSTF1, OXA1L, OXR1, P3H1, P3H2, P3H3, P4HA1, P4HA2, P4HB, PA2G4, PAAF1, PABPC1, PABPC4, PABPN1, PACS1, PACSIN2, PACSIN3, PAF1, PAGE1, PAIP1, PALS1, PARP1, PATJ, PAXBP1, PBK, PCBP1, PCBP2, PCGF5, PCNA, PDAP1, PDCD10, PDCD4, PDCL, PDCL3, PDE3A, PDE4D, PDHA1, PDHB, PDIA3, PDIA4, PDIA6, PDPR, PELO, PELP1, PES1, PEX14, PEX19, PFKP, PGAM5, PGRMC1, PHAX, PHB1, PHF6, PHGDH, PHKG2, PIH1D1, PIP4K2A, PIP4K2B, PIP4K2C, PITHD1, PJA2, PKM, PLA2G4A, PLCD3, PLOD1, PLOD3, PML, PMS2, PNISR, PNO1, PNPLA6, PODXL2, POLA2, POLR1C, POLR2A, POLR2B, POLR2C, POLR2E, POLR2G, POLR3A, POLR3C, POLR3D, POLR3F, POLR3GL, POLR3H, POP1, POR, PPFIBP1, PPIE, PPM1G, PPP1CA, PPP1CB, PPP1CC, PPP1R12A, PPP1R2, PPP1R7, PPP2CA, PPP2CB, PPP2R1A, PPP2R2A, PPP3CA, PPP4C, PPP4R1, PPP4R2, PPP4R3A, PPP6C, PPP6R1, PPP6R2, PPP6R3, PQBP1, PRC1, PRCC, PRDX1, PRDX2, PRDX4, PRDX6, PREPL, PRIM2, PRKAR2A, PRKCI, PRKCSH, PRKDC, PRKRA, PRMT1, PRMT3, PRMT5, PROSER2, PRPF19, PRPF3, PRPF31, PRPF38A, PRPF4, PRPF40A, PRPF6, PRPF8, PRPS1, PRPS2, PRPSAP1, PRPSAP2, PRRC2A, PRRC2C, PRSS21, PSMA1, PSMA2, PSMA3, PSMA4, PSMA5, PSMA6, PSMA7, PSMB1, PSMB10, PSMB2, PSMB3, PSMB4, PSMB5, PSMB6, PSMB7, PSMB8, PSMB9, PSMC1, PSMC2, PSMC3, PSMC4, PSMC5, PSMC6, PSMD1, PSMD10, PSMD11, PSMD12, PSMD13, PSMD14, PSMD2, PSMD3, PSMD4, PSMD5, PSMD6, PSMD7, PSMD8, PSMD9, PSME1, PSME2, PSME3, PSME3IP1, PSMG1, PSMG2, PTBP1, PTBP2, PTCD3, PTGES2, PTGES3, PTMS, PTPMT1, PUF60, PURA, PURB, PUS1, PUS7, PWP1, PXDN, PYCR1, PYCR2, PYM1, QTRT1, QTRT2, R3HCC1, RAB1B, RAB32, RAB3GAP1, RAB3GAP2, RAB9A, RABGAP1, RABL6, RACK1, RAD1, RAD18, RAD21, RAD50, RAD54L2, RAD9A, RAI14, RALY, RAN, RANBP1, RANBP10, RANBP2, RANBP3, RANBP6, RANBP9, RANGAP1, RAP1GAP2, RAP2C, RARS1, RBBP4, RBBP5, RBBP7, RBM10, RBM17, RBM25, RBM26, RBM27, RBM39, RBM4, RBM42, RBM8A, RBMX, RBSN, RCC2, RCL1, RCN1, RCN2, RCN3, RCOR1, RELA, RELB, REPS1, RERE, RETREG3, RFC2, RFC3, RFC4, RFC5, RHOF, RIC8A, RIGI, RIN1, RIOK1, RIOK2, RIPOR1, RMDN3, RNF113A, RNF14, RNF220, RNF34, RNH1, RO60, ROBO1, ROCK2, RPA1, RPA2, RPAP2, RPAP3, RPL10, RPL10A, RPL11, RPL13, RPL13A, RPL14, RPL15, RPL17, RPL18, RPL18A, RPL19, RPL21, RPL24, RPL3, RPL4, RPL5, RPL6, RPL7, RPL7A, RPL8, RPL9, RPLP0, RPN1, RPN2, RPP25, RPP30, RPP38, RPP40, RPRD1B, RPRD2, RPS2, RPS3, RPS3A, RPS4X, RPS5, RPS6, RPS6KC1, RPS7, RPS8, RPS9, RPSA, RRBP1, RSF1, RTCA, RTCB, RTF1, RTN4, RTRAF, RUVBL1, RUVBL2, RWDD1, RWDD4, SAE1, SAP30BP, SARS2, SART1, SART3, SBNO1, SCAF11, SCRIB, SCRN1, SDC1, SDC4, SDCBP, SDF2L1, SDHA, SEC13, SEC22B, SEC23A, SEC23B, SEC24A, SEC24C, SEC24D, SEC63, SEH1L, SEL1L, SERBP1, SET, SETD7, SETDB1, SF3A1, SF3A2, SF3A3, SF3B1, SF3B2, SF3B3, SF3B4, SFN, SFPQ, SFXN1, SFXN3, SH3GL2, SHCBP1, SIN3A, SIRT1, SKIC2, SKIC8, SLC25A1, SLC25A10, SLC25A11, SLC25A13, SLC25A22, SLC25A24, SLC25A3, SLC25A4, SLC25A5, SLC3A2, SLC4A1AP, SLC7A5, SLK, SLMAP, SLX9, SMARCA4, SMARCA5, SMARCAD1, SMARCC1, SMARCC2, SMC1A, SMC1B, SMC2, SMC3, SMC4, SMG5, SMNDC1, SND1, SNRNP200, SNRNP40, SNRNP70, SNRPA, SNRPA1, SNRPB, SNRPB2, SNRPC, SNX1, SNX2, SNX24, SNX6, SNX9, SPAG9, SPCS2, SPCS3, SPECC1L, SPTAN1, SPTBN1, SPTBN2, SPTBN4, SQOR, SQSTM1, SRBD1, SRGAP1, SRP54, SRP68, SRP72, SRPK1, SRPK2, SRPRB, SRRM2, SRRT, SRSF1, SRSF10, SRSF11, SRSF2, SRSF3, SRSF4, SRSF5, SRSF6, SRSF7, SRSF9, SSB, SSR1, SSRP1, SSU72, ST13, STAG2, STIP1, STK24, STK26, STK3, STK4, STOM, STRAP, STRN, STRN3, STRN4, STUB1, SUPT16H, SUPT5H, SUPT6H, SURF2, SYAP1, SYCP1, SYNCRIP, SYNE1, TAF7, TAPBP, TARDBP, TARS1, TBCB, TBL1XR1, TBL2, TBPL1, TCAF1, TCOF1, TCP1, TDRKH, TEX264, TFB1M, TFCP2, TGFBR3, TGM2, TGS1, THRAP3, THUMPD1, THUMPD3, TIMM23, TIMM50, TIMMDC1, TJP1, TJP2, TLE3, TLE5, TMA16, TMED1, TMED2, TMED4, TMED5, TMED7, TMED9, TMF1, TMOD3, TMX1, TMX4, TNPO1, TOE1, TONSL, TOR1AIP1, TPM1, TPM2, TPM3, TPM4, TPP2, TPR, TRA2A, TRA2B, TRAPPC5, TRIM16, TRIM25, TRIM26, TRIM28, TRIM33, TRIM56, TRIP10, TRIP13, TRMT1, TRMT10C, TRMT1L, TRMT2A, TRMT5, TRMT6, TRMT61A, TRNT1, TRUB1, TRUB2, TSEN2, TSEN34, TSEN54, TSLIG1, TSN, TSNAX, TSR1, TSR2, TSR3, TSSC4, TTC1, TTC33, TTC4, TTN, TUBA1C, TUBA4A, TUBB, TUBB3, TUBB6, TUBB8, TUBG1, TUFM, TUT1, TWF1, TWF2, TXNDC5, TXNDC9, TXNL1, TXNRD1, U2AF1, U2AF2, U2SURP, UBA1, UBA2, UBA52, UBA6, UBAP2L, UBE2O, UBE2Q1, UBE2R2, UBE2Z, UBR5, UBXN7, UCHL5, UCK2, UFL1, UGGT1, UPF1, UQCRC1, UQCRC2, UQCRFS1, URI1, USE1, USO1, USP10, USP11, USP15, USP39, USP47, USP5, USP7, UTP25, VARS1, VBP1, VCP, VDAC1, VDAC2, VDAC3, VIM, VPS26A, VPS29, VPS33A, VPS35, VPS50, VTA1, WASF2, WASHC2A, WASHC3, WDHD1, WDR12, WDR26, WDR4, WDR44, WDR5, WDR70, WDR77, WDR82, WNK1, WRNIP1, WWC1, XAB2, XRCC1, XRCC4, XRCC5, XRCC6, XRN1, XRN2, YARS1, YBX1, YBX3, YME1L1, YTHDC2, YTHDF2, YTHDF3, YWHAB, YWHAE, YWHAG, YWHAH, YWHAQ, YWHAZ, ZC3H15, ZC3H18, ZC3H4, ZC3H8, ZC3HAV1, ZCCHC8, ZCRB1, ZFC3H1, ZFP91, ZFR, ZGPAT, ZNF207, ZNF428, ZNF622, ZNF638, ZNRD2, ZPR1, ZRANB2
